Paper: PMC11183135
Gene lists read by software from the paper's tables and supplementary files (Rummagene). Names were converted to human gene symbols, whatever the organism studied; row order is not kept.

Column: 41598_2024_64943_MOESM2_ESM.xlsx-Venn-gene_id
Genes (67): NAP1L1, LSM7, CRYAB, ZNF205, OST4, REC8, TOMM20, OGFR, GPHRA, HLA-B, RPL36, IFI44, CEBPZOS, IFITM1, HSPH1, NDUFC2, FBRS, AEN, ARL6IP1, PFDN6, CMPK2, H1-10, IFIT1, SLX9, MRPL12, IFIT2, KLC2, HSPB1, MZT2B, COX6A1, CCL5, RPS3A, SAMD11, HSP90AA1, HS1BP3, MXRA8, HSPA6, IFITM3, HSPA1B, MRPL28, EIF3L, RPS23, RHOC, ZNF282, ZFAND2A, HSPA8, BTN2A2, ADGRA2, SHISA2, DNAJB1, MMGT1, H1-0, ATP5MF, PCBP4, AP1S2, PSENEN, TMEFF1, CCDC124, ISG15, COX8A, MPG, MEA1, IFIT3, CCNI, OASL, SSR3, UBC

Column: 41598_2024_64943_MOESM3_ESM.xlsx-Sheet1-gene_id; 41598_2024_64943_MOESM3_ESM.xlsx-Sheet1-gene_name
Genes (7): HSPA6, HSPA1B, HSP90AA1, DNAJB1, HSPH1, HSPB1, HSPA8
